Paper: PMC11914895
Source: Rummagene, which extracts columns of genes from supplementary tables. Genes are given as human symbols even where the study used another organism, and not in the table's order.

Column: v1.xml-Table_5-Target
Genes (5): CD80 CD86 ICAM1 PTPRC SPN

Column: v1.xml-Table_6-Target
Genes (5): CD80 CD86 ICAM1 KLRB1 PTPRC
